Paper: PMC8988132
Gene lists read by software from the paper's tables and supplementary files (Rummagene). Names were converted to human gene symbols, whatever the organism studied; row order is not kept.

Column: fphys-13-862187.nxml--Gene
Caption: calculate the relative expression of the target gene. The primer sequence is shown in **Table 1**  Primers used for quantitative real-time PCR analysisIL-1αIL-1βIL-6MCP-1Collagen ICollagen IIIα-SMANOX1NOX2NOX4GAPDH
Genes (6): CCL2, CYBB, GAPDH, IL6, NOX1, NOX4
